Gene lists read by software from the paper's tables and supplementary files (Rummagene). Names were converted to human gene symbols, whatever the organism studied; row order is not kept.

Genes (811): AANAT, ABCA3, ABCA5, ABCA6, ABCA8, ABCC1, ABCG8, ABHD2, ABRA, ACACA, ACE, ACMSD, ACR, ACSM2B, ACSM3, ACTA1, ACTL8, ACTR5, ACTRT1, ADAD2, ADAM19, ADAM30, ADAMTS19, ADAMTS3, ADAMTS9, ADGRE3, ADNP2, ADRB3, AGPS, AGTR1, AHNAK, AKR1C2, AKR1D1, ALDH18A1, ALG10, ALKAL2, ALKBH3, AMY1A, AMY1B, AMY1C, ANGPT1, ANGPTL2, ANGPTL4, ANKRD29, ANKRD33, APCDD1L, APCS, APLN, APOBEC3C, APOC4, APOH, ARID3B, ARL13A, ARL9, ARSA, ARSL, ASAH2, ASB6, ASB9, ASGR1, ASIC5, ATN1, ATP13A5, ATP5MF, ATP6AP1, ATXN2, AVIL, AZGP1, B3GALT1, BANP, BDH1, BHMT2, BLTP3B, BMP10, BMP7, BMPR1A, BNC1, BOK, BRICD5, BTLA, BTNL2, BTNL3, BUD31, C15orf40, C1QTNF9, C1orf105, C1orf56, C3orf52, C8A, C8orf33, CA4, CABP5, CACNA2D4, CACNB2, CACNG1, CADPS, CAPRIN2, CARMIL3, CAVIN4, CBY2, CCDC134, CCDC137, CCDC196, CCDC3, CCDC74A, CCL15, CCL21, CCL4, CCL4L1, CCL4L2, CCM2, CCN2, CCNB2, CD1B, CD276, CD300C, CD34, CD3D, CD3G, CD96, CDCA4, CDKL2, CDKN1C, CDX4, CDYL2, CEACAM21, CELF1, CER1, CFAP221, CFH, CFHR2, CFL1, CHCT1, CHIA, CHN2, CHRAC1, CIDEB, CIMAP2, CIROZ, CKLF, CLCN2, CLEC14A, CLEC18B, CLRN1, CMIP, CMTM5, CNGA2, CNIH4, CNKSR3, CNNM4, CNTN4, CNTNAP2, COG1, COL15A1, COMP, COPS6, CORO2A, COX16, CPB1, CPLX3, CR1, CRCT1, CREB5, CREBRF, CRNKL1, CRYGS, CRYM, CSAG2, CSAG3, CSHL1, CST9, CSTF2, CT47A1, CT47A10, CT47A11, CT47A2, CT47A3, CT47A4, CT47A5, CT47A6, CT47A8, CT47A9, CTCF, CTSK, CTSW, CWF19L1, CXCL1, CXCR1, CXorf65, CYB5A, CYLD, CYP1A1, CYP3A4, DAO, DAPP1, DCHS2, DCLRE1B, DCSTAMP, DCUN1D3, DDIT4, DDX60, DEFB109B, DEFB123, DENND4A, DHRS9, DIAPH2, DMGDH, DMTF1, DNAH7, DNAH9, DNTT, DOK5, DPH3, DPP6, DPPA4, DRC5, DRD2, DSG2, DUT, DYNC1I1, EIF4E3, ELAVL2, ELL3, ENAH, EPS15, ESR1, ETV6, EVA1C, EZR, F5, FABP6, FAM114A1, FAM163A, FAM194C, FAM222A, FANK1, FCAMR, FCGRT, FCHSD2, FEZ1, FEZF2, FGFBP2, FKBP14, FLG, FLT3, FMN2, FMR1NB, FOXC2, FOXD4L4, FOXJ3, FOXP2, FOXS1, FSCB, FSTL4, FXYD2, FZD1, GAB3, GABRA6, GAD1, GAGE12C, GAGE12D, GAGE12E, GAGE12G, GAGE12I, GAGE6, GAL3ST3, GALNT16, GALNT17, GAS6, GAST, GATA2, GFRAL, GGTLC2, GIPC1, GJA5, GK5, GLI1, GLIS3, GMFB, GNA15, GNAS, GNB5, GNG11, GPA33, GPC3, GPR101, GPR155, GPR27, GPR37L1, GPR85, GRIK4, GRM3, GSG1L, GSTM5, GTF2A2, GUCA1B, GYPB, GYPE, H2AC18, H2AC19, H2AC6, H3C14, H3C15, HACD4, HDHD5, HEBP1, HELT, HEPACAM2, HERC1, HGF, HKDC1, HLA-DQA1, HLA-DQB1, HLA-DQB2, HLA-G, HLTF, HPR, HRH2, HRNR, HSF2BP, HTR1A, HTR2A, HTR4, HYDIN, HYOU1, HYPK, ICOS, ID3, IER5, IFIT2, IFNA1, IFNA17, IFNA4, IGFBP7, IGFL1, IGSF11, IL1R2, IL36B, IL37, IL7R, IMPACT, INSL5, IPPK, IQCF2, IRF2BPL, IRF8, ITGA4, ITGBL1, JADE3, JAG1, KALRN, KAT8, KATNBL1, KCNC2, KCND2, KCNG4, KCNJ6, KCNK18, KEL, KIAA1143, KIF15, KIF16B, KLHL21, KLHL25, KNSTRN, KPNA5, KRT35, KRT6A, KRT6B, KRT6C, KRT72, KRT82, KRT86, KRTAP10-1, KRTAP12-1, KRTAP19-2, KRTAP4-11, LAMB1, LAMB4, LAMC1, LDAF1, LEMD2, LENEP, LGMN, LHFPL7, LILRB2, LIMS1, LLPH, LRP12, LRP4, LRRC18, LRRC40, LRRN3, LRRN4, LTB4R, LUM, LY6E, LY96, MAGEB3, MARCHF6, MARVELD2, MAZ, MCM7, MDC1, MED21, MEF2D, METTL25, MGAM, MICALL1, MISO1, MLANA, MLH3, MOBP, MOGAT1, MORC1, MRC2, MRGPRX1, MRPL19, MS4A6E, MTF1, MTFP1, MUS81, MYCT1, MYH4, MYLK, NAA60, NAAA, NACA2, NBPF4, NCEH1, NCF2, NCKAP1L, NCOA3, NDUFA12, NEFH, NEU2, NEURL4, NFASC, NFAT5, NFE2, NFIB, NGF, NLRP7, NOS3, NPHS2, NPTX2, NR2E1, NRF1, NSG1, NUDT10, NUDT3, OCM2, OLAH, OLFM3, OLIG1, ONECUT1, OR10H4, OR10J1, OR10T2, OR11G2, OR11H1, OR1B1, OR1F1, OR2A1, OR2A42, OR2AE1, OR2B3, OR2G6, OR2T29, OR2T33, OR2T6, OR2V2, OR2Y1, OR4A5, OR4C12, OR4C13, OR4D6, OR4F5, OR4M2, OR4N4, OR5AS1, OR5H1, OR5H2, OR5M9, OR5W2, OR6A2, OR6B1, OR6B3, OR6C4, OR6C6, OR6K6, OR6S1, OR6V1, OTOR, OTUD6A, OVCH1, OXLD1, P2RY6, PA2G4, PAPPA2, PARP1, PAX4, PCDH10, PCDHA9, PCDHB9, PCDHGA5, PCDHGB2, PCDHGB5, PCSK2, PDC, PDE4B, PDLIM1, PIAS2, PICALM, PIF1, PIGC, PIK3CG, PILRB, PIP4K2C, PKD1L2, PKN1, PLA2G7, PLAC8, PLEKHA8, PLEKHB2, PLEKHG1, PLPP4, PLPPR1, PMFBP1, PNMA5, PNRC1, PODXL, POFUT2, POLR2H, POLR2J, POTEB, POU4F3, PPAT, PPIE, PPIL2, PPP1R17, PPP1R36, PPP1R3A, PRAMEF10, PRAMEF8, PRB4, PRDM1, PRELID1, PRLHR, PROK1, PRPS1, PRR5, PRSS58, PSMC2, PTCH2, PTGDR, PTGER3, PTGIS, PTH2R, PTPN21, PTPRO, PTTG1IP, PYM1, RAB24, RAB30, RAB38, RAD1, RAET1E, RBM12B, RBP1, RCAN2, RDH11, REC8, REG1B, REG4, REP15, RFC2, RFLNA, RFLNB, RGS13, RHOJ, RHOXF1, RIC1, RINT1, RIPOR2, RNF138, RNF32, ROBO1, ROPN1L, ROR2, RORA, RPE65, RPL29, RPL37A, RPS12, RPS6KB1, RRP1B, RSBN1, RTEL1, RUVBL1, SAP30, SAR1B, SASH3, SBSPON, SCGB1D4, SDCCAG8, SDHAF3, SDR16C5, SELE, SEPTIN11, SERPINA10, SERPINA5, SF3B2, SFTA2, SH2B2, SH2D2A, SH3GL2, SHD, SIGMAR1, SIK2, SIMC1, SIX4, SLC10A1, SLC17A5, SLC25A13, SLC25A24, SLC26A7, SLC26A9, SLC2A12, SLC30A8, SLC33A2, SLC35D1, SLC37A4, SLC38A4, SLC4A5, SLC9A8, SLC9B1, SLCO2B1, SLITRK1, SMARCA1, SMG8, SMIM14, SMPDL3A, SMPDL3B, SMR3A, SNAP91, SORBS1, SOX3, SOX4, SP7, SPACA5, SPANXN2, SPANXN3, SPANXN4, SPATS1, SPDYE1, SPECC1L, SPG7, SPI1, SPN, SPON1, SPRR2A, SPRR2E, SRPX2, SSPN, SST, ST3GAL1, ST3GAL3, ST6GAL2, ST7, ST8SIA5, ST8SIA6, STAC3, STAT1, STATH, STEAP4, STEEP1, STK38, STX11, SYN1, SYNE3, SYNPR, SYT6, TAAR5, TAAR6, TAC1, TADA1, TADA2A, TAF1A, TARS1, TAS2R4, TAS2R40, TAS2R60, TATDN1, TBC1D3B, TBC1D3F, TBX1, TBX15, TBX2, TBX4, TCEA1, TCEAL2, TCEAL8, TCHHL1, TCP10L, TCTN1, TDRD5, TDRD6, TECPR1, TEX55, TFDP3, TFF1, TGIF2LX, THEM5, TIGAR, TIPE3, TLDC2, TM4SF1, TM4SF18, TMCO6, TMEM14B, TMEM176A, TMEM176B, TMEM177, TMEM255A, TMF1, TMOD4, TNFAIP3, TNFSF18, TPH2, TPRA1, TPSAB1, TREML1, TRHR, TRIM31, TRIM49, TRPM3, TSBP1, TSEN15, TSPAN2, TSPYL4, TTC5, TTLL12, TTLL4, TUBB, TUBB8, TUT4, UBE2A, UBE2Q1, UBE2V1, UGT1A1, ULBP2, UNC80, USP50, USP6, USP8, VAV3, VKORC1L1, VNN2, VPS36, VSX1, VTI1B, WAS, WDR53, WDR74, WFDC13, WFDC9, WLS, WNT1, WNT3, WNT5A, XPOT, XPR1, YTHDF1, YTHDF3, ZBED3, ZBTB40, ZBTB7C, ZCCHC8, ZDHHC7, ZEB2, ZFAT, ZFP69, ZFPM2, ZIC1, ZIC4, ZMAT1, ZNF217, ZNF23, ZNF266, ZNF300, ZNF304, ZNF394, ZNF407, ZNF502, ZNF577, ZNF595, ZNF597, ZNF626, ZNF627, ZNF654, ZNF679, ZNF718, ZNF765, ZNF766, ZNF804B, ZNF827, ZNF93, ZNHIT1, ZSCAN12, ZSCAN4
Column: thnov08p0972s2.xls-SIX3-GeneName
Caption: Supplementary Table S2: ChIP-on-chip results of SIX3, LSD1 and MTA3  Click here for additional data file

Genes (1277): AASDHPPT, ABCA12, ABCA8, ABCB5, ABCC8, ABCD2, ABCD4, ABHD10, ACAA2, ACADS, ACAP2, ACP3, ACP6, ACSL4, ACSM2A, ACSM2B, ACTB, ACTMAP, ADAM23, ADAMTS19, ADAR, ADCYAP1, ADGRV1, AGO1, AGPAT1, AHI1, AHNAK, AHR, AIDA, AJUBA, ALG10, ALG10B, ALK, ALKBH3, AMACR, AMER3, AMY1A, AMY1B, AMY1C, ANAPC15, ANG, ANGPTL4, ANKAR, ANKFN1, ANKHD1, ANKHD1-EIF4EBP3, ANKRD13A, ANKRD13B, ANKRD20A1, ANKRD29, ANKRD33, ANLN, ANO6, ANXA5, AP1G1, AP3B2, AP4B1, APBB1, APC2, APEX2, APOH, APPBP2, AQP5, ARHGAP25, ARHGEF26, ARL13A, ARL4A, ARMH4, ARR3, ASB13, ASGR1, ASPHD1, ASTN1, ATM, ATOSA, ATP11B, ATP13A5, ATP1A3, ATP23, ATP6V1B2, ATXN7L2, AXIN2, BAALC, BAAT, BABAM2, BAGE, BAGE3, BAGE4, BAGE5, BARD1, BARHL1, BATF2, BAZ2A, BBS2, BBS5, BCAS1, BCAS2, BCL2L14, BDKRB2, BDNF, BEX1, BHMT2, BICD2, BLTP3A, BMP2, BMP4, BMP7, BMPER, BOK, BPIFA3, BROX, BSG, BSN, BTBD7, BTD, BTNL3, C19orf12, C19orf73, C1QTNF2, C1orf52, C1orf53, C1orf74, C21orf91, C22orf39, C2CD4B, C2orf15, C4BPA, C9orf152, CA10, CA13, CA3, CABP1, CABP5, CABP7, CACNA1E, CACNA2D4, CACNG2, CACNG3, CACNG5, CADPS, CADPS2, CALB1, CALCR, CAMKV, CARMIL1, CARTPT, CASP14, CAVIN4, CBLB, CBY2, CCDC15, CCDC159, CCDC191, CCDC196, CCDC68, CCL17, CCM2, CCNH, CCNYL1, CD302, CD70, CDC26, CDC73, CDCA4, CDH23, CDK5R2, CDV3, CDYL2, CEACAM21, CEACAM3, CEACAM5, CEACAM6, CEBPD, CELF3, CELF4, CEMIP, CENPW, CEP15, CEP162, CERS6, CFAP65, CFDP1, CFHR1, CFHR2, CFHR3, CFTR, CHAT, CHGA, CHGB, CHI3L2, CHKB, CHMP4C, CHN2, CHPF, CHRDL2, CHRM2, CHRNA4, CHRNB2, CHST8, CIART, CITED1, CITED2, CKLF, CKMT1A, CKMT1B, CLDN10, CLIC1, CLIC5, CLSTN2, CLVS1, CMA1, CNGA2, CNIH3, CNR1, CNRIP1, CNTNAP2, CNTNAP5, COG6, COL11A1, COL15A1, COL22A1, COL5A3, COMMD8, COPG2, COX16, COX7C, COXFA4, CPA5, CPE, CPLX2, CPLX3, CPNE4, CPNE8, CPNE9, CPQ, CPSF6, CRADD, CREB5, CRH, CRMP1, CRYBA2, CRYBG3, CSDE1, CSNK2A1, CSRP1, CSTF2T, CT47A2, CTCF, CTNNA2, CTPS1, CTTNBP2NL, CUL2, CXCL17, CXCL8, CYB5R4, CYLD, CYP4F11, CYP4F12, CYP4F3, CYP4F8, DACT1, DAO, DAXX, DBX1, DCAF16, DCLRE1B, DCSTAMP, DCT, DDHD1, DDIAS, DDX25, DEFA4, DEFB105A, DEFB105B, DEFB106A, DEFB106B, DEFB108B, DEFB110, DENND4A, DENND5A, DHDDS, DHRS9, DHX36, DIABLO, DIO2, DLD, DLG2, DMAC2L, DMGDH, DMTF1, DNAH5, DNAH7, DNAH9, DNAJC25, DNAJC25-GNG10, DNAJC7, DNASE2B, DNER, DOK5, DORIP1, DPH2, DPP4, DPPA2, DPYS, DPYSL3, DPYSL4, DRC11, DRD3, DST, DSTN, DTWD1, DUSP10, DUSP16, DUSP23, DYNLRB2, E2F3, E2F4, ECM2, ECSIT, EDDM3A, EDEM2, EDN1, EEA1, EEF1B2, EEFSEC, EEPD1, EFCAB11, EFCAB6, EGR4, EHBP1, EIF2A, EIF2AK4, EIF3E, EIF4E1B, EIF5A2, ELAVL2, ELAVL3, EMC2, ENKUR, ENO1, ENOX2, EPAS1, EPHA10, EPHB3, EPS15, ERO1B, ESD, ESYT2, ETFB, ETV6, EXOC3L1, EXOSC6, EXPH5, EZR, FABP5, FAM111B, FAM114A2, FAM181B, FAM184A, FAM222A, FAM227B, FAM24A, FANK1, FAR2, FAXC, FBH1, FBXL15, FCHSD2, FCRL1, FCRL4, FCRLB, FERD3L, FERMT2, FEZF2, FGF12, FGF14, FGF18, FIGN, FKBP14, FLG, FLG2, FMN2, FMNL3, FMO4, FMR1, FOLR3, FOXC2, FOXJ3, FPGT, FREM2, FRG1, FRK, FSAF1, FSCB, FSHB, FSIP1, FSTL5, FUS, FYB1, G2E3, GAB3, GABARAPL2, GABBR2, GABPB1, GABRA1, GABRG2, GAD1, GALNT16, GAPT, GATB, GCA, GCK, GDA, GDAP1L1, GEMIN5, GFPT1, GHITM, GHSR, GIMAP5, GIMAP6, GIT1, GIT2, GJA10, GJA5, GJD2, GLCE, GLI1, GLIPR1L2, GLIS3, GLRA1, GLRA2, GLRA3, GLRX2, GNAI3, GNAQ, GNL3L, GNPAT, GNPNAT1, GOLGB1, GOLM1, GORASP2, GPATCH2L, GPM6B, GPR101, GPR141, GPR150, GPR155, GPR158, GPR26, GPR6, GPR63, GPR78, GPR85, GPRIN1, GPSM2, GRB2, GRIA2, GRIK2, GRIK3, GRIN1, GRIN3A, GRM1, GRM4, GRM5, GSTA3, GSTA4, GSX1, GTF2A1, GTF2H1, H1-3, H2BC26, H6PD, HACL1, HARS1, HARS2, HBA1, HBA2, HBQ1, HCN1, HCRTR2, HDAC3, HDAC8, HDGFL3, HDHD5, HEBP2, HELB, HEXD, HHATL, HIBADH, HIPK1, HIVEP1, HLA-DOB, HLCS, HMGN1, HMGN2, HNMT, HNRNPA1, HNRNPC, HNRNPCL1, HNRNPK, HNRNPUL1, HOPX, HPCA, HPS5, HRH3, HS3ST2, HSF1, HTR1A, HTR2A, HTR4, HTR5A, HYOU1, IDH3G, IFI30, IFRD1, IFT172, IFT20, IGBP1, IGF1, IGFBP3, IGFL1, IGFL2, IL13RA1, IL1R2, IL9, IMPACT, INA, ING1, INHBA, INSL5, INSM2, INTS6L, IQSEC3, IRAK4, IREB2, IRF2BP1, ISX, ITGA4, ITK, JADE3, JAG1, JAKMIP1, JAKMIP2, JPH1, KANSL1L, KAT7, KBTBD6, KCNA6, KCNB1, KCNC2, KCND2, KCNE5, KCNH1, KCNH2, KCNH4, KCNH6, KCNH7, KCNH8, KCNJ1, KCNJ6, KCNK10, KCNK12, KCNK16, KCNK3, KCNMB2, KCNQ2, KCNQ3, KCNS2, KCNT2, KDM3B, KIFAP3, KLHDC10, KLHL20, KLHL4, KLHL5, KLHL7, KMT2A, KPNA3, KRT15, KRT3, KRT33A, KRT38, KRT71, KRT82, KRT86, KRTAP10-2, KRTAP13-2, KRTAP19-4, KRTAP2-4, KRTAP3-3, KRTDAP, L1CAM, L2HGDH, LAMA3, LAMB1, LAMP5, LCA5L, LCE1B, LEF1, LEMD1, LGALS13, LHFPL5, LIN28A, LIPF, LNP1, LNX2, LRFN2, LRGUK, LRIF1, LRIT2, LRP11, LRP12, LRRC1, LRRC24, LRRCC1, LRRIQ3, LSM5, LSM8, LY6E, LYN, LYSMD2, LYZL4, MACC1, MAGEA11, MAGOHB, MAL2, MAN1A2, MAN2A1, MANEAL, MAP3K19, MAP3K7, MAPK1, MAPK8IP1, MAPK8IP2, MAPKBP1, MARCHF10, MARCHF4, MARCKS, MAX, MC3R, MCTP2, MDM4, MED1, MED27, MESP1, METRN, METTL25B, METTL2A, METTL2B, MFAP3, MGAM, MGAT5B, MGME1, MINDY2, MINDY3, MIOS, MITD1, MKKS, MLYCD, MMP13, MMP16, MMP24, MOGAT1, MOSMO, MPND, MPP1, MROH2B, MRPL22, MRPL3, MRPL50, MRPL51, MRPL9, MRPS16, MRPS35, MRPS9, MSH5, MSL3, MTAP, MTF1, MTFR2, MTR, MTRF1L, MTSS1, MTX3, MUC16, MUCL1, MYADM, MYEOV, MYLK, MYO10, MYO1A, MYT1, MYT1L, NAA35, NAAA, NABP1, NALF2, NAPEPLD, NBAS, NCAM2, NCAPD2, NCAPG, NCOA3, NDUFB6, NDUFS1, NEFH, NEK8, NEUROD1, NEUROD4, NEUROG3, NEXMIF, NFASC, NFE2L2, NFIL3, NFU1, NIN, NKIRAS2, NLGN1, NLRP1, NLRP9, NMBR, NME1, NME1-NME2, NMS, NOD2, NPAS4, NPAT, NPDC1, NPHP1, NPPA, NPPB, NPTX2, NR3C1, NRBF2, NRDC, NRDE2, NRSN1, NRXN3, NSFL1C, NSG2, NTNG1, NTPCR, NTSR2, NUDCD2, NUDCD3, NUDT4, NUDT4B, NUF2, NVL, NXPH1, OAS3, OCIAD1, OGDHL, OLFM2, OLFM3, OMA1, ONECUT1, OPA1, OPRM1, OR10H1, OR10H2, OR10K2, OR12D2, OR13C3, OR1A1, OR1A2, OR1B1, OR1E1, OR1E2, OR1I1, OR1L3, OR1N1, OR2A25, OR2F1, OR2H2, OR2T1, OR2T5, OR2Z1, OR3A3, OR4D1, OR4D10, OR4D2, OR4F15, OR4F6, OR4K5, OR4L1, OR4P4, OR4Q3, OR4X2, OR52K1, OR5B21, OR5H14, OR5V1, OR6C74, OR6V1, OR6Y1, OR7C1, OR8D1, ORC5, OTP, PAM, PAQR3, PARD6A, PARD6B, PARK7, PARL, PARP6, PAX4, PCDH7, PCDH8, PCDHA13, PCDHGB1, PCSK1, PCSK2, PDCD1LG2, PDE12, PDE1C, PDE2A, PDE3A, PDK4, PDSS1, PDYN, PECR, PELI3, PEMT, PEX5L, PFKFB1, PGAP4, PHACTR1, PHC2, PHF20L1, PHKA2, PIAS1, PID1, PIGC, PIKFYVE, PIP, PKIA, PLAA, PLEKHA8, PLEKHG7, PLP2, PLPPR1, PLRG1, PLSCR1, PLXNA2, PLXNA4, PLXNC1, PMEPA1, PNPLA4, POLR1D, POLR3A, POU4F2, POU4F3, PPIAL4A, PPIP5K1, PPM1D, PPM1E, PPM1L, PPP1R17, PPP1R3F, PPP2CA, PPP2R5E, PPP3R2, PRAMEF10, PRCC, PRCP, PREP, PRG3, PRKAA2, PRKCG, PRKX, PRLH, PRLHR, PRMT1, PRMT8, PROM1, PRPF18, PRPF4, PRPS2, PRR5, PRUNE2, PSD, PSMB5, PSMB9, PSME3, PTGR1, PTK2B, PTP4A1, PTPN14, PTPN4, PTPRN, PTPRN2, PTPRO, PTPRR, PTPRT, PUS3, QTMAN, QTRT2, R3HCC1L, RAB27B, RAB30, RAB37, RAB3C, RAB41, RAD23A, RAD23B, RAI14, RAP2B, RAPH1, RASEF, RBFOX1, RBKS, RBM17, RBM25, RBM3, RBM41, RBMS1, RBP1, RDH8, REST, RFX2, RFX5, RGL4, RGS1, RIMKLA, RIMS1, RIPPLY2, RMDN1, RMI1, RNASE3, RNASE4, RNF11, RNF133, RNF146, RNF19A, RNF32, RNF43, RNF5, RNF6, RNFT1, RNLS, RO60, ROBO3, ROPN1, RPF1, RPF2, RPH3A, RPL27, RPRM, RPS12, RRBP1, RSBN1, RSPH4A, RTF2, RTRAF, RUNDC3A, RXFP3, S100A7, S100A7A, SAA2, SACK1A, SAMD5, SAMTOR, SAP30, SARM1, SCAMP5, SCFD1, SCFD2, SCG2, SCG3, SCGB1D1, SCGB1D2, SCGB1D4, SCGN, SCHIP1, SCMH1, SCN2A, SCNN1G, SCP2D1, SDR16C5, SDR39U1, SEC11C, SELENOK, SEMA3C, SEMA6A, SENP7, SEPTIN4, SERP1, SERP2, SERPINA10, SERPINA5, SERPINB12, SEZ6, SEZ6L2, SFRP4, SH3BGR, SHTN1, SIDT2, SIK2, SKOR1, SLC12A5, SLC13A1, SLC16A3, SLC17A6, SLC18A3, SLC19A2, SLC22A12, SLC25A13, SLC25A21, SLC35A1, SLC35B1, SLC35F1, SLC38A1, SLC38A2, SLC39A3, SLC40A1, SLC4A3, SLC5A8, SLC6A1, SLC6A14, SLC6A17, SLC6A5, SLC7A14, SLC9A8, SLC9B1, SLIT3, SLITRK1, SLX4IP, SMAP1, SMARCAL1, SMC2, SMC5, SMIM12, SMPD3, SMPX, SNAP25, SNAPC1, SNCB, SNRPA, SNRPB2, SNTG1, SNX2, SNX25, SOCS5, SOD1, SOX4, SP7, SPAG9, SPAM1, SPANXD, SPANXN2, SPANXN3, SPANXN4, SPANXN5, SPATA31H1, SPCS2, SPDL1, SPMIP3, SPMIP6, SPON1, SPR, SPRR3, SPTSSB, SRPX2, SRRM4, SRSF10, SRY, SSR4, SST, ST8SIA3, STAG1, STAT1, STAT4, STEAP4, STK38L, STMN2, STMN3, STRN, STUB1, SUCO, SULT4A1, SWSAP1, SYK, SYN1, SYNJ1, SYNJ2BP, SYP, SYT13, SYT14, SYT4, SYT5, SYT6, TAAR5, TAAR8, TADA1, TAF1A, TAF1B, TAOK2, TAP1, TARS1, TARS2, TAS2R13, TBL1Y, TBX1, TBX2, TBX21, TC2N, TCEA3, TCEAL8, TCHHL1, TCL1B, TDP1, TEKTL1, TENT2, TENT5A, TERF1, TEX10, TFAP2D, TFF1, TFG, THAP7, THBS1, THNSL1, THNSL2, TIGD2, TIGD3, TIPE3, TK2, TLCD1, TM4SF1, TMCO1, TMEM121B, TMEM126B, TMEM128, TMEM151A, TMEM151B, TMEM161A, TMEM167A, TMEM179, TMEM196, TMEM198, TMEM205, TMEM266, TMEM45A, TMF1, TMSB15A, TMSB15B, TMSB4X, TMTC2, TNFRSF10C, TNFSF10, TNFSF15, TNNI3K, TOMM70, TPH2, TRAF3IP3, TRAM1L1, TREM2, TREML1, TRHR, TRIM4, TRIM52, TRIP11, TRPM7, TRPM8, TRPS1, TSC22D1, TSEN15, TSGA10, TSLIG2, TSPAN12, TSPAN5, TTC1, TTC14, TTC21B, TTC23L, TTC29, TTC32, TTC4, TTLL11, UBE2D3, UBLCP1, UCHL1, UCN, UFL1, UFM1, UGT1A6, UGT2B10, UMPS, UNC5A, UNC80, USO1, USP26, USP32, USP8, UTP23, VAMP4, VAT1L, VBP1, VCAM1, VEPH1, VGF, VILL, VIP, VPS13B, VPS35L, VSTM2A, VSTM2L, VSX1, VTA1, VTN, WDR17, WDR19, WDR36, WDR48, WDR74, WDR77, WNT1, WNT3, WNT5A, WTAP, WWP1, XKR6, XKR7, XKR9, XPOT, XPR1, XRCC4, XRCC5, XRRA1, YIF1A, YPEL2, ZBED8L, ZBTB41, ZC2HC1A, ZCCHC14, ZEB2, ZFP28, ZFPM2, ZG16B, ZKSCAN7, ZMYND11, ZNF133, ZNF174, ZNF184, ZNF197, ZNF217, ZNF23, ZNF25, ZNF280A, ZNF280C, ZNF281, ZNF3, ZNF346, ZNF460, ZNF462, ZNF496, ZNF502, ZNF518A, ZNF518B, ZNF547, ZNF565, ZNF572, ZNF579, ZNF584, ZNF585A, ZNF639, ZNF669, ZNF800, ZNG1B, ZNG1E, ZNHIT3, ZSCAN12, ZSCAN32, ZSCAN4, ZSCAN9
Column: thnov08p0972s2.xls-LSD1-GeneName
Caption: Supplementary Table S2: ChIP-on-chip results of SIX3, LSD1 and MTA3  Click here for additional data file

Paper: PMC5817105 (part 1 of 2)
